Gene lists read by software from the paper's tables and supplementary files (Rummagene). Names were converted to human gene symbols, whatever the organism studied; row order is not kept.

Genes (6): GRIN1, GRIN2A, GRIN2B, GRIN2C, GRIN2D, GRIN3B
Column: 6851592.f1.docx-0-Gene
Caption: We investigated the association of 59 SNPs in the NMDAR genes (i.e., GRIN1, GRIN2A, GRIN2B, GRIN2C, and GRIN2D) with emotion and behavior in 832 Han Chinese subjects. Fifty-nine SNPs from the entire set of candidate genes associated with NMDARs were identified as shown supplementary material information in terms of their dbSNP IDs, genomic location, variation, and allele frequency

Paper: PMC4706971
